Paper: PMC6277407 (part 1 of 2)
Source: Rummagene, which extracts columns of genes from supplementary tables. Genes are given as human symbols even where the study used another organism, and not in the table's order.

Column: 12276_2018_179_MOESM3_ESM.xlsx-819_genes-Supplementary_Table_S6_Number_of_genes_associated_with_hypomethylated_DMPs_from_MBD-seq_data
Caption: data, 1,942 hyper- (Supplementary Table S5) and 819 hypomethylated DMPs were identified (Supplementary Table **S6**)  Supplementary Table S6
Genes (601): A1BG, A2ML1, ABHD16A, ABR, ABTB3, ACR, ACRBP, ACTBL2, ACVRL1, ADGRA2, ADORA2A, ADORA2B, AGPAT3, ALKAL1, ALOX12B, ALOX15, ANGPT4, ANK1, ANKFN1, ANKRD13A, ANXA5, AP5S1, APOA5, APOBEC3A, APOBEC3G, ARHGAP22, ARHGAP40, ARL4D, ASB2, ASB6, ATM, ATP6V0A4, ATP6V0E2, AVP, BCL2A1, BEST1, BEST2, BMP8A, BTBD17, BTNL9, C5orf47, CA6, CABYR, CACNB2, CACNG2, CADPS, CALY, CAMKK1, CAMP, CAPN12, CASP14, CATSPER2, CAV1, CBFA2T3, CCDC154, CCDC172, CCDC78, CCKAR, CCND3, CCT8L2, CD177, CD22, CD24, CDC34, CDC50B, CDH26, CDH4, CDHR4, CDIP1, CDX1, CEACAM5, CELSR3, CFAP410, CHAC1, CHST14, CHST5, CIAO3, CIB3, CILP, CLC, CLDN14, CLDN15, CLDN3, CLDN4, CLDN9, CMAS, CMTM8, CNNM4, COIL, COL2A1, CORO2B, CPA2, CPED1, CPLX2, CPLX3, CPNE6, CPT1B, CPXM2, CREBBP, CRX, CST11, CST6, CST7, CTDSPL, CTSG, CWH43, CX3CL1, CYP11A1, CYREN, CYTH4, DAGLA, DAGLB, DBH, DCDC2, DDI2, DHX38, DIPK1C, DLG3, DLGAP4, DNMT3L, DPEP1, DUSP29, EBF2, EFNA4, EGFL7, EGFLAM, ELFN2, EPDR1, EREG, ESM1, EXOSC6, EXTL1, FAAH, FAAP20, FAM120B, FAM131C, FAM133B, FAM151A, FAM167A, FAM180B, FAM209A, FBXO41, FCER2, FCHO1, FGF1, FGF22, FHIP2B, FOXD4, FOXJ1, FRG1, FRG2C, FRMD1, FRMD4A, FTO, FUT7, FYB2, GABARAP, GABRG3, GALNT8, GALNT9, GALP, GALR3, GAS7, GCK, GCNT7, GFRA4, GGT1, GGTLC1, GINS2, GJB3, GLIS2, GNAT1, GNG4, GPIHBP1, GPLD1, GPR179, GPR19, GPR20, GPR21, GPR39, GPR84, GPSM1, GREM1, GREP1, GRIA1, GRIK4, GRIN2D, GRM6, GSTM3, GSTO1, GTSF1L, GUCA1B, GUCA2B, H2AC25, H2BC26, HAMP, HDAC10, HMGCS1, HMHB1, HNF4A, HOMER2, HOPX, HOXA10, HOXA11, HOXA4, HOXA5, HOXA6, HOXA9, HOXB4, HOXB5, HOXB6, HOXC10, HOXC4, HPCA, HRH2, HS3ST6, HSPA12B, HSPB6, HTR3A, IFNGR1, IFNL1, IFNLR1, IFT52, IGDCC4, IL12RB1, IL16, IL19, IL22, IL32, INO80C, INPP5D, INPP5K, ISM1, ISOC2, ITGAD, ITGAL, ITGB2, ITGB4, ITM2C, KANK3, KCNA10, KCNE2, KCNH2, KCNIP1, KCNJ16, KCNJ18, KCNJ4, KCNK15, KCNT1, KDM8, KIF1A, KIF7, KISS1, KIT, KLF17, KLHL35, KLK12, KLK2, KLK9, KLKB1, KLRF2, KRT1, KRT38, KRT73, KRT80, KRTAP10-1, KRTAP10-3, KRTAP10-5, KRTAP10-9, KRTAP12-1, KRTAP12-4, KRTAP26-1, KRTDAP, LAIR2, LAMA3, LCP2, LFNG, LGALS13, LGI3, LHX3, LIF, LILRA4, LILRB1, LILRB2, LILRB5, LIPG, LMF1, LOXHD1, LOXL4, LRRC14B, LRRC2, LRRC30, LRRC49, LRTM1, LSMEM2, LSP1, LTBR, LY9, LYG2, LYNX1, LYPD1, LZTR1, MAB21L3, MACF1, MACROH2A2, MAGEA1, MAGEL2, MALL, MAMDC2, MAMSTR, MAPK11, MAST2, MC4R, MCEMP1, MCOLN1, ME1, MED15, MFSD2B, MMP11, MS4A10, MSGN1, MSLN, MSRA, MT1B, MTNR1A, MYL10, MYL2, MYL7, MYO15A, MYOM2, MZF1, NAT16, NCAPD3, NDN, NDRG4, NEURL1B, NLRC3, NOXO1, NPAT, NR2E3, NT5DC3, NTN1, NUDT9, OBP2A, OC90, OCSTAMP, ODAD3, ONECUT2, OPRL1, OR11L1, OR1C1, OR2C3, OR2L13, OR2M5, OR4D11, OR4D6, OR51B2, OR52J3, OR52M1, OR5AR1, OR6B2, OR6N1, OR7A5, OR7C2, OVCA2, P4HA3, PABPN1L, PACSIN2, PALM2AKAP2, PANX2, PAPLN, PARVB, PARVG, PBX4, PCARE, PCP4, PDE11A, PDE4A, PDE4C, PDE4DIP, PDE9A, PDGFB, PER1, PERM1, PGBD5, PGCKA1, PGPEP1L, PHYHIPL, PIK3R5, PITPNM2, PITX2, PKD2L1, PLCH2, PLEKHO2, PLIN4, PLIN5, PLPPR2, PLXDC2, PM20D1, PNOC, PNPLA5, PON1, POPDC2, POTEB, POTEC, POTEH, PPBP, PPCS, PPP1R14D, PPP2R2C, PRAME, PRAMEF12, PRAMEF2, PRF1, PRKCZ, PRKD3, PRODH2, PROM2, PROSER3, PRPH, PRR18, PRR21, PRSS55, PRUNE2, PSG11, PSTPIP1, PTPRU, PVALB, PWWP2B, RAB11FIP3, RAB4A, RALGPS1, RAMP1, RAPGEFL1, RASGRF2, RASL12, RAVER1, RBBP6, RBFA, RBFOX3, RBMY1F, RCCD1, RDH16, RGS11, RGS12, RGS19, RHBDL1, RHBDL3, RIN2, RIN3, RIPOR2, RNASE13, RNF223, RORA, RP1L1, RPGRIP1L, RPS4Y2, RTN4R, RTP3, RUFY4, RUSC1, RUSC2, RXFP4, S100A7A, SACK1A, SACK1C, SCGB1C1, SCN8A, SCNN1A, SDC3, SDSL, SEC14L4, SEPSECS, SEPTIN3, SERPINB5, SFXN4, SH2B2, SH2D4A, SHANK1, SHISAL1, SIGIRR, SIGLEC1, SIGLEC6, SIGLEC7, SKAP1, SLC12A3, SLC20A1, SLC24A3, SLC27A3, SLC2A9, SLC34A3, SLC35G3, SLC48A1, SLC4A3, SLC52A3, SLC5A1, SLC5A10, SLC6A20, SLC6A7, SLCO4C1, SMIM21, SMIM45, SMPD3, SMTNL2, SMYD1, SNAI3, SNRPN, SNURF, SOX30, SOX5, SP9, SPANXN2, SPATA31E1, SPDYE4, SPEM1, SPEM2, SPMIP6, SRMS, ST8SIA3, STPG3, SUCLA2, SUSD1, SV2B, SYNE3, SYT17, SYT3, TACC2, TAS1R3, TBC1D1, TCF4, TCP10L, TEX29, TEX36, TEX44, TFAP2A, TGM6, THAP10, THBS2, THEM5, TIFA, TIGD7, TLE6, TLR9, TM4SF19, TMC2, TMEM119, TMEM161B, TMEM171, TMEM272, TMEM95, TNFRSF10C, TNFRSF13B, TNFRSF4, TNFSF8, TNFSF9, TNNT3, TNS4, TPSAB1, TRARG1, TRPM5, TRPV3, TSLIG3B, TSPAN31, TTBK1, TUB, TUBB4A, TXNL4B, TYSND1, UNC13C, URB1, USP17L7, USP2, USP50, USP6, VAV1, VCAN, VPS26B, VPS33B, VSIG10L, VSIG8, VWA7, WBP2NL, WDR72, WFDC1, WIZ, XKR7, ZACN, ZMAT4, ZMYND12, ZNF200, ZNF215, ZNF276, ZNF518B, ZNF574, ZNF696, ZNF710, ZNF75A, ZNF814, ZP4, ZRANB2, ZSCAN10

Column: 12276_2018_179_MOESM2_ESM.xlsx-MBD-hyper-gene_1942-Supplementary_Table_S5_Number_of_genes_associated_with_hypermethylated_DMPs_from_MBD-seq_data
Caption: hypomethylated DMRs (Supplementary Table S4) detected in the MBD-seq data, 1,942 hyper- (Supplementary Table **S5**)  Supplementary Table S5
Genes (1611): AARD, ABCA3, ABCC4, ABHD16B, ACAD10, ACAN, ACE, ACOT12, ACP2, ACP5, ACSL6, ACSS3, ACTL7A, ACTL7B, ADAM12, ADAM19, ADAMTS1, ADAMTS10, ADAMTS13, ADAMTS16, ADAMTS18, ADAMTS19, ADAMTS2, ADAMTS20, ADAMTS5, ADAMTSL3, ADARB2, ADCY8, ADCYAP1, ADCYAP1R1, ADD2, ADGRA1, ADGRG1, ADGRL2, ADPRHL1, ADRA1A, ADRB1, AFF3, AGAP2, AHNAK, AIFM3, AJAP1, AK5, AKAP10, AKR1B1, ALDH1A3, ALDH1L1, ALDH2, ALDH3A1, ALDH3B1, ALDH7A1, ALK, ALKBH7, ALLC, ALOX12, ALPK3, ALX1, ALX3, ALYREF, AMER2, AMPD3, AMPH, ANAPC11, ANGPT2, ANGPTL2, ANKRD2, ANKRD30BL, ANKRD33B, ANKRD34B, ANKRD63, ANKRD7, ANKS1B, ANOS1, ANPEP, AOC2, AOX1, AP1G1, AP2A2, APCDD1L, APLNR, AR, ARC, ARHGAP20, ARHGAP6, ARHGDIA, ARHGEF10, ARHGEF18, ARHGEF25, ARHGEF4, ARHGEF40, ARHGEF7, ARK2C, ARL5C, ARL6IP4, ARMCX1, ARMCX4, ARPC2, ARSJ, ARX, ASCL1, ASIC2, ASPG, ASTN2, ATAD5, ATP5F1D, ATP6V1G1, ATP8B2, AUTS2, B3GAT2, B3GNT4, B9D1, BAALC, BACE1, BARHL1, BARHL2, BARX1, BASP1, BCAR1, BCAT1, BCKDK, BCORL1, BDNF, BEGAIN, BEND2, BEND4, BEND5, BEX4, BHLHE22, BHLHE23, BHMT2, BICC1, BIN2, BMP6, BMP7, BMX, BNC1, BNC2, BNIP3, BOLL, BRAP, BRD1, BRF1, BRSK2, BSCL2, BTBD6, BTG4, C11orf87, C11orf96, C12orf56, C14orf39, C1QL2, C1QTNF1, C1QTNF9, C1S, C1orf162, C20orf204, C5orf47, C8orf34, C9orf153, C9orf50, CA10, CA3, CABP2, CABP4, CACNA1B, CACNA1D, CACNA1E, CACNA2D3, CACNB2, CACNG1, CALCA, CALCB, CALML3, CALML5, CALN1, CAMK4, CARD9, CASP2, CASR, CAVIN3, CBLN4, CBS, CCBE1, CCDC152, CCDC166, CCDC17, CCDC178, CCDC180, CCDC57, CCDC73, CCDC8, CCDC88B, CCDC9, CCER1, CCNA1, CD248, CD81, CD8A, CDC42BPB, CDH11, CDH2, CDH22, CDH4, CDH7, CDH8, CDO1, CDYL, CELF2, CELF4, CELSR1, CELSR3, CEP15, CERS1, CES1, CFAP100, CFAP91, CFAP95, CGREF1, CH25H, CHAD, CHAT, CHFR, CHN2, CHPF2, CHRDL1, CHRM2, CHRM4, CHRNA3, CHST2, CHST8, CIDEB, CIMIP2A, CIMIP2B, CKMT2, CLDN10, CLDN14, CLDN15, CLDN23, CLEC14A, CLEC4G, CLIC6, CLIP3, CLIP4, CLVS2, CLXN, CNGA3, CNIH3, CNKSR2, CNMD, CNNM1, CNRIP1, CNTLN, CNTN4, CNTNAP5, COL14A1, COL15A1, COL18A1, COL23A1, COL24A1, COL25A1, COL4A1, COL4A2, COL6A2, COL7A1, COL8A1, COL9A1, COLEC11, COLEC12, COMP, CORO1B, COX7A1, CPAMD8, CPEB1, CPNE8, CR1L, CRHBP, CRHR2, CRMP1, CRTAC1, CRYGD, CRYL1, CSNK2A3, CST3, CT47B1, CTNNBIP1, CTNND2, CUX2, CXCL14, CXCR5, CYB5R3, CYBC1, CYFIP1, CYGB, CYP26C1, CYP2E1, CYP7B1, DAB1, DACH2, DAZL, DBX2, DCAF12L1, DCAF12L2, DCAF8L1, DCC, DCHS2, DCLK1, DCXR, DDC, DDI1, DDIT4L, DDX25, DDX51, DEPP1, DERL3, DEUP1, DGKD, DGKH, DGKI, DGKZ, DIO3, DIS3L2, DKK2, DKK3, DLEU7, DLG3, DLGAP1, DLX1, DLX4, DLX5, DMGDH, DMKN, DMRT1, DMRT3, DMRTA1, DMRTB1, DND1, DNHD1, DNM1L, DNM3, DOCK10, DOK3, DOK5, DOK6, DOLPP1, DPP10, DPP6, DPP7, DPPA5, DPY19L2, DPYSL3, DPYSL4, DRAXIN, DRC11, DRD1, DRD4, DSCAML1, DSG2, DTX1, DTX2, DUSP21, DUSP22, DYDC1, DYDC2, DYNLT5, DZIP1, ECEL1, ECH1, ECHDC3, ECRG4, EDIL3, EDNRA, EDNRB, EEF1G, EEF2, EEPD1, EFCC1, EFEMP1, EFHD1, EFS, EGFLAM, EGR3, EGR4, EIF3J, EIF4E1B, EIF4E3, EIF5, ELAVL2, ELAVL3, ELAVL4, ELMO1, ELOVL2, ELOVL4, EMILIN2, EMILIN3, EML1, EMX2, EPHA4, EPHA5, EPHA6, EPHA7, EPHB4, EPHX3, EPPK1, ERBB4, ERC2, ESR1, ESRRG, ESX1, ETFB, EVC, EVC2, EVX2, EXOC3L2, EXOC3L4, EYA2, EYA4, F2, FAAP20, FADS3, FAM107A, FAM110B, FAM135B, FAM162B, FAM174C, FAM178B, FAM181B, FAM193A, FAM20A, FAM217A, FAM228A, FAM24B, FAM43B, FAM50B, FAM9C, FANK1, FASTK, FAT4, FAXC, FBF1, FBLIM1, FBLL1, FBLN1, FBN1, FBN2, FBRS, FBXO21, FBXO31, FCER1G, FDX2, FDXR, FERMT3, FEZ2, FEZF2, FGD1, FGD3, FGF11, FGF12, FGF13, FGF14, FGF2, FGF4, FGF5, FGF8, FGFR2, FIGLA, FIGN, FLI1, FLRT2, FLT1, FLT3, FLT4, FMN2, FN3K, FNDC1, FNDC10, FOXB1, FOXB2, FOXC2, FOXE1, FOXG1, FOXI2, FOXI3, FOXK2, FOXL1, FOXL2, FOXL2NB, FOXR1, FREM2, FREM3, FRMD1, FRMPD4, FRRS1L, FRZB, FSTL1, FSTL4, FTHL17, FTSJ1, FUT9, FZD10, FZD2, FZD7, FZD9, GABRA5, GABRB3, GABRQ, GAD2, GAL, GALC, GALNT13, GALNT17, GALNT9, GALNTL6, GALR1, GAS6, GAS7, GATA3, GATM, GBGT1, GCNA, GDAP1L1, GDF1, GDF10, GDF6, GDF7, GDNF, GFI1, GFPT2, GFRA1, GFRA2, GHRL, GHSR, GJA9, GJD2, GJD3, GLB1L3, GLRB, GLT1D1, GMEB1, GMPPB, GNAO1, GNAS, GNB1, GNMT, GP5, GPC3, GPC5, GPC6, GPER1, GPHA2, GPI, GPR101, GPR12, GPR137, GPR143, GPR146, GPR149, GPR158, GPR25, GPR26, GPR27, GPR37, GPR50, GPR6, GPR75, GPR75-ASB3, GPRASP1, GPRASP3, GPRIN2, GPS1, GPT, GPX7, GRAMD4, GRID1, GRIK1, GRIK2, GRIK3, GRIN1, GRM1, GRM2, GRM6, GRM7, GSC2, GSDMD, GSG1L, GSPT1, GSTM2, GSX1, GUCY1A2, GUCY1B1, GYPC, H1-7, H2AC1, H2BC1, H2BC3, H3C3, H3C6, H4C4, H4C6, HACD4, HCAR2, HCAR3, HCN1, HDAC9, HDGFL1, HDGFL3, HELT, HELZ2, HHIP, HLA-DPA1, HLA-DQB2, HLX, HMX3, HORMAD1, HORMAD2, HOXA2, HOXB1, HOXB2, HOXC10, HOXC13, HOXD10, HOXD12, HOXD3, HOXD4, HOXD8, HOXD9, HS3ST1, HS3ST2, HS3ST3A1, HSD17B1, HSF2BP, HSF4, HSF5, HSPA2, HSPA9, HTR1A, HTR1B, HTR2C, HTRA4, HUS1B, HYLS1, HYOU1, HYPK, ID4, IFFO1, IFITM3, IGF2, IGFBP3, IGFBP5, IGSF21, IKBKG, IL1RAPL2, IL40, INA, INPP5B, INTS15, IP6K3, IQSEC1, IQSEC3, IRAK1, IRAK2, IRF2BP1, IRF4, IRS1, IRS4, IRX1, IRX2, IRX3, IRX4, IRX5, ISL1, ISYNA1, ITGA4, ITGA8, ITIH5, ITPRIP, IZUMO1, JAKMIP1, JAM2, JAM3, JMJD8, KANK1, KANK2, KAZALD1, KAZN, KBTBD7, KCNA1, KCNA3, KCNA5, KCNA6, KCNAB1, KCNAB2, KCNB1, KCNB2, KCNC4, KCND2, KCNF1, KCNG3, KCNH2, KCNH5, KCNIP1, KCNIP4, KCNJ11, KCNJ6, KCNK12, KCNK3, KCNK9, KCNMA1, KCNN2, KCNN3, KCNQ5, KCNV1, KCNV2, KCTD8, KDM4E, KDR, KHDRBS2, KIAA0930, KIAA1210, KIAA1217, KLF12, KLHDC8A, KLHL29, KLHL34, KLHL35, KLHL38, KLHL40, KRABD3, KRT31, KRT83, KRT86, KRTAP5-3, L1TD1, L3MBTL1, LAMB1, LATS2, LAYN, LBX1, LDLRAD4, LEPR, LGI4, LHX2, LHX3, LHX4, LHX5, LHX6, LHX8, LIFR, LIG4, LIME1, LIN28A, LINGO2, LMF1, LMO1, LMX1A, LMX1B, LONRF2, LPAR3, LPXN, LRFN1, LRFN4, LRFN5, LRRC25, LRRC38, LRRC3B, LRRC4, LRRN1, LRRTM1, LRTM2, LTB4R, LTB4R2, LTBP2, LTF, LUZP4, LVRN, LY6E, LY6K, LYNX1, LYPD1, MAB21L1, MACROH2A1, MAD2L2, MAFG, MAGEB10, MAL, MAP1LC3B, MAP3K13, MAP6, MAP9, MAPK8IP1, MATCAP2, MATR3, MCC, MCF2L, MCM10, MCM7, MCTS2, MDC1, MDFI, MDFIC, MDGA2, MDK, MED18, MEIOC, MEIS2, MEOX2, MEPCE, MEST, MEX3B, MFAP4, MFSD12, MGARP, MGAT4B, MGAT5B, MIER2, MKX, MLF1, MLNR, MMD2, MMP16, MMP21, MMP23B, MOB3A, MOS, MPIG6B, MPPED1, MPPED2, MRC2, MRGPRE, MRPL15, MRPL28, MSC, MST1R, MSX1, MTCL2, MTNR1B, MUC1, MUC17, MUC5B, MYADML2, MYF6, MYO15B, MYO3A, MYOD1, MYORG, NAA60, NADK, NALCN, NALF2, NAPRT, NARS1, NAT14, NBEA, NCAM1, NCAM2, NDNF, NDRG4, NDUFA13, NDUFA3, NDUFAB1, NEFM, NEK6, NEU1, NEU4, NEUROG1, NEUROG3, NEXMIF, NFATC1, NFKB2, NGF, NGFR, NICOL1, NID1, NID2, NIM1K, NIT1, NKAIN4, NKX2-1, NKX2-2, NKX2-3, NKX2-4, NKX2-5, NKX6-1, NKX6-2, NLGN1, NLGN4X, NLRP11, NLRP4, NME3, NMNAT2, NOC4L, NOL4, NOM1, NOS1, NOTO, NOX5, NPAS4, NPBWR1, NPC1L1, NPR3, NPTX1, NPTX2, NPY, NPY1R, NPY5R, NR0B1, NR1H3, NR2E1, NR5A1, NRBP2, NRCAM, NRG1, NRG3, NRIP3, NRK, NRXN1, NRXN2, NSD2, NSMF, NSUN7, NTF3, NTM, NTMT1, NTRK1, NTRK2, NTRK3, NTSR1, NUAK1, NUCB1, NUDT10, NUDT11, NUDT18, NUP50, NWD2, NXNL2, NXPH1, NXPH2, ODAD2, ODAD3, ODAD4, OGFRL1, OLIG1, OLIG2, OMP, ONECUT1, OPCML, OPLAH, OPN1SW, OPRL1, OR2L13, OR2T11, OSBPL11, OSBPL2, OSBPL5, OSMR, OTOP1, OTX2, OXER1, P2RX2, P2RY11, P2RY4, P3H2, P4HB, PABPC5, PADI1, PAFAH1B3, PAK6, PALM, PALM2AKAP2, PAPOLB, PAQR5, PAQR9, PARM1, PAX2, PAX3, PAX7, PAX8, PAX9, PC, PCDH10, PCDH11X, PCDH17, PCDH19, PCDH8, PCDH9, PCDHA12, PCDHA4, PCDHA8, PCDHAC1, PCDHAC2, PCDHB15, PCDHB2, PCDHGA10, PCDHGA11, PCDHGA2, PCDHGA7, PCDHGA9, PCDHGB7, PCDHGC4, PCMTD2, PDE10A, PDE1C, PDE4B, PDE4D, PDE6G, PDE8B, PDGFC, PDZD4, PDZRN3, PDZRN4, PEG3, PENK, PER3, PEX14, PEX5L, PFDN2, PFN3, PGR, PHACTR3, PHF11, PHF21B, PHOX2A, PIEZO2, PIK3R1, PIM3, PITX2, PIWIL2, PKP1, PLAAT1, PLAGL1, PLCB1, PLCH2, PLD5, PLEC, PLPPR1, PLPPR5, PLSCR2, PLXNA1, PLXNA4, PLXND1, PNMA8B, PODN, POMT1, POTEA, POU3F2, POU3F4, POU4F2, POU4F3, POU5F1B, PPIA, PPP1R14A, PPP1R16A, PPP1R16B, PPP1R27, PPP1R3G, PRCD, PRDM12, PRDM14, PRDM5, PRDM6, PRDM8, PRDX1, PREX1, PREX2, PRIMA1, PRKAR1B, PRKCSH, PRKCZ, PRKD1, PRM3, PROB1, PRP4K, PRPF6, PRR14, PRR19, PRR22, PRR23A, PRR23B, PRR23C, PRRG3, PRRT3, PRSS53, PSCA, PSMD12, PTBP1, PTCHD1, PTCHD3, PTCHD4, PTF1A, PTGDR, PTGER2, PTGER3, PTH2R, PTHLH, PTP4A3, PTPN13, PTPRA, PTPRCAP, PTPRM, PTPRO, PTPRS, PTPRT, PXDN, PYGL, QKI, QRFP, QRFPR, QRICH2, R3HDM4, R3HDML, RAB11FIP4, RAB14, RAB32, RAB34, RAB39B, RAB40AL, RAB5C, RAB6C, RAC3, RAD9A, RADIL, RALGDS, RALYL, RAN, RANBP1, RANBP2, RAPGEF3, RARRES1, RARRES2, RASGEF1C, RASGRF1, RASGRP2, RASSF2, RAX, RBAK, RBAK-RBAKDN, RBFOX1, RBM38, RBM47, RBM8A, RBMXL2, RBMXL3, RCN3, REC8, RELN, RENBP, RFNG, RFX8, RGPD3, RGPD8, RGS17, RGS20, RGS6, RHBDF2, RIC3, RIMS1, RIMS4, RIPK1, RIPK3, RIPPLY2, RNF112, RNF113B, RNF130, RNF150, RNF152, RNF175, RNF26, RNF32, ROR2, RORA, RPA4, RPAP3, RPL22L1, RPL39L, RPLP2, RPRML, RPS10, RPS10-NUDT3, RPS8, RRP1B, RSPH6A, RSPH9, RSPO2, RSPO3, RTEL1, RTL1, RTL4, RTN4RL1, RUBCN, RUNX1T1, RXFP3, RYBP, RYR2, SACK1C, SALL1, SALL3, SARM1, SASH3, SATB2, SBSPON, SCGB3A1, SCIN, SCRN1, SCUBE1, SDC2, SDK1, SDK2, SEC14L6, SEC31B, SELENOV, SEPTIN9, SEZ6, SEZ6L, SFMBT2, SFRP1, SGCZ, SH3GL2, SH3GL3, SH3RF3, SHANK2, SHC3, SHCBP1L, SHISA2, SHISA6, SHISA8, SHISA9, SHISAL2B, SHROOM1, SHROOM2, SIAH1, SIGIRR, SIM1, SIPA1, SIX1, SIX3, SIX6, SLAIN1, SLC10A4, SLC12A4, SLC12A5, SLC13A5, SLC18A3, SLC1A5, SLC22A11, SLC22A16, SLC23A3, SLC25A2, SLC25A25, SLC27A4, SLC2A10, SLC2A14, SLC2A4RG, SLC30A3, SLC30A8, SLC32A1, SLC35C1, SLC35D3, SLC35F1, SLC35F3, SLC35F4, SLC36A4, SLC38A9, SLC39A13, SLC43A3, SLC46A2, SLC47A1, SLC47A2, SLC4A2, SLC5A8, SLC6A1, SLC6A15, SLC6A17, SLC6A2, SLC6A3, SLC6A5, SLC7A14, SLC8A3, SLCO4A1, SLCO6A1, SLFN12, SLFN12L, SLFN13, SLIT2, SLIT3, SLITRK2, SLITRK4, SLITRK5, SLURP1, SMAD3, SMARCA4, SMIM11, SMIM43, SMIM5, SMTN, SNAP25, SNAP47, SNAP91, SNCB, SNTG1, SNTG2, SNX32, SOAT2, SOCS3, SORCS2, SORCS3, SOX1, SOX11, SOX14, SOX15, SOX17, SOX18, SOX21, SOX3, SOX5, SOX7, SOX8, SPAG6, SPART, SPATA32, SPDEF, SPECC1, SPESP1, SPIDR, SPIRE1, SPMAP1, SPOCK1, SPOCK3, SPON2, SPSB4, SRD5A2, SRF, SRP19, SRPRB, SRRM2, SRRM4, SRRM5, SSBP3, SSH1, ST6GAL1, ST6GAL2, ST6GALNAC5, ST8SIA1, ST8SIA2, ST8SIA5, STAC2, STARD3, STK32B, STMN2, STMP1, STOM, STOX2, SUMO3, SUN1, SUPT20HL2, SURF6, SUSD5, SVEP1, SYCP2L, SYCP3, SYN2, SYNDIG1, SYNDIG1L, SYNPR, SYT10, SYT14, SYT2, SYT6, SYT9, TAC1, TAC4, TACC2, TACR3, TAF1, TAF1L, TAFA2, TAFA4, TAFA5, TAMALIN, TAP1, TAP2, TBC1D12, TBC1D9B, TBCB, TBR1, TBX15, TBX18, TBX2, TBX20, TBX21, TBX4, TBX5, TBXT, TC2N, TCAF1, TCEA2, TCEAL2, TCERG1L, TCF15, TCF24, TCF7L1, TCIRG1, TDRD6, TDRP, TEAD1, TENM4, TEPSIN, TERT, TET1, TFAP2A, TFAP2C, TFDP1, TFPI2, TGFB3, THBD, THBS4, THPO, TIAM1, TJP2, TLCD4, TLX2, TLX3, TM6SF1, TMEFF2, TMEM108, TMEM130, TMEM132E, TMEM178A, TMEM179, TMEM18, TMEM196, TMEM215, TMEM216, TMEM219, TMEM233, TMEM235, TMEM255A, TMEM26, TMEM268, TMEM88, TMEM89, TMEM94, TMPRSS3, TMTC1, TNFAIP2, TNFRSF19, TNFRSF25, TNFRSF6B, TNFRSF8, TNFSF11, TNNI2, TNPO2, TOMM40, TOP1MT, TOP6BL, TP53AIP1, TP73, TPM1, TPST1, TPTE, TRABD, TRAF1, TRAF5, TREX2, TRH, TRHDE, TRIL, TRIM15, TRIM58, TRIM59, TRIM65, TRIM66, TRIM67, TRIM71, TRIM9, TRIML2, TRMT2A, TRO, TRPC4, TRPC5, TRPC6, TSLP, TSPAN11, TSPYL5, TSSC4, TSSK6, TTC28, TTC34, TTC7B, TTLL10, TTLL2, TUB, TUBA3E, TUBGCP2, TULP2, TWIST1, UBASH3A, UBXN1, UBXN6, UCN, UFC1, UFSP1, UHRF1, ULBP1, UMODL1, UNC13D, UNC5C, UNC5D, UNC80, UNCX, USP22, USP29, UTF1, UTS2R, VAT1L, VAX2, VEGFC, VGLL2, VIPR2, VLDLR, VMO1, VSNL1, VSTM2B, VSX1, VTN, VWA1, VWC2, WDR97, WHR1, WHRN, WIPI2, WNT10A, WNT11, WT1, WTIP, XKR4, XYLT2, YIF1A, YY2, ZBTB16, ZCWPW1, ZDBF2, ZDHHC22, ZEB1, ZFAT, ZFHX4, ZFP28, ZFP30, ZFP42, ZFP82, ZFPM2, ZFR2, ZFYVE28, ZIC1, ZIC3, ZIC4, ZIM2, ZNF132, ZNF135, ZNF154, ZNF177, ZNF217, ZNF236, ZNF256, ZNF331, ZNF347, ZNF365, ZNF382, ZNF394, ZNF418, ZNF426, ZNF454, ZNF470, ZNF471, ZNF506, ZNF510, ZNF526, ZNF528, ZNF529, ZNF543, ZNF551, ZNF564, ZNF568, ZNF569, ZNF570, ZNF595, ZNF597, ZNF600, ZNF606, ZNF610, ZNF626, ZNF655, ZNF667, ZNF677, ZNF707, ZNF71, ZNF718, ZNF729, ZNF749, ZNF750, ZNF768, ZNF793, ZNF804A, ZNF804B, ZNF813, ZNF829, ZNF831, ZNF865, ZNF875, ZNF90, ZNF99, ZPBP2, ZSCAN18

Column: 12276_2018_179_MOESM4_ESM.xlsx-RRBS-hyper-gene_503-Supplementary_Table_S8_Number_of_genes_associated_with_hypermethylated_DMPs_from_RRBS_data
Caption: with the naked eye. The DMPs could be divided into 503 hyper- (Supplementary Table **S8**)  Supplementary Table S8
Genes (468): A4GALT, ACAN, ACOT12, ACSS3, ADAM12, ADAMTS1, ADAMTS14, ADAMTS16, ADAMTS18, ADAMTS3, ADARB2, ADCY8, ADCYAP1R1, ADGRL2, ADRA1A, AK5, ALDH1A2, ALDH1L1, ALK, ANKRD30B, ANKRD33B, ARHGAP6, ARK2C, ARSI, ASTN2, ATP9B, BCAN, BCAT1, BEND5, BHLHE23, BICC1, BNIP3, BOLL, BRINP3, BTG4, C12orf42, C1QL2, C8orf48, C9orf50, CA4, CA8, CACNA2D3, CALCB, CALCR, CALN1, CAMK4, CAND2, CBX6, CCDC169, CCDC3, CCDC8, CCNA1, CDH22, CELSR1, CFAP100, CFAP46, CFAP47, CHRDL1, CIDEA, CIDEB, CLIC6, CLIP4, CNGA3, CNIH3, CNKSR2, CNNM1, CNTLN, COL15A1, COL25A1, COL26A1, COL4A1, COL4A2, COL5A1, COLEC11, COLEC12, CPAMD8, CR1L, CRTAC1, CTNND2, CUX2, CYP24A1, CYP26C1, DAAM2, DCLK1, DEMA1, DGKI, DGKK, DKK3, DLEU7, DMRT1, DNAH11, DOCK10, DOK6, DPP6, DPPA5, DPY19L2, DRC11, DRD4, DSCAM, DYDC2, DZIP1, ECEL1, ECH1, ECHDC3, EFCC1, EGR4, EID3, EIF4E1B, EIF4E3, ELMO1, ELOVL4, EML1, EPHA5, EPHA6, EPHX3, EPPK1, ERBB4, ERC2, ESX1, EXOC3L2, EYA4, FAM110B, FAM135B, FAM162B, FBN2, FGF12, FGF14, FGF2, FGF5, FHL1, FIGLA, FIGN, FLI1, FLT3, FLT4, FNDC1, FOXI3, FOXL2NB, FOXN4, FRRS1L, FSTL4, FUT9, FXYD7, FZD10, GABPB2, GABRQ, GAD2, GALNT13, GALNT17, GALR1, GAS7, GATM, GCM2, GDAP1L1, GDF6, GFRA2, GGACT, GHSR, GIPC3, GLB1L3, GPC5, GPR139, GPR158, GPR27, GRIA2, GRIA4, GRIK1, GRIK3, GRM7, GSG1L, GSX1, GYPC, HCN4, HDGFL3, HECW1, HMGCLL1, HOXC9, HOXD10, HS3ST2, HTR2C, HTRA3, HTRA4, ID4, IGF2, IRAK3, IRS1, IRX4, IRX5, ITGA4, ITGA8, ITIH5, JAM3, JDP2, JPH3, KCNA1, KCNA7, KCNC1, KCNE5, KCNIP1, KCNJ12, KCNJ6, KCNK12, KCNK3, KCNQ5, KDR, KHDC1, KHDRBS2, KIAA1210, KIF1A, KIF5C, KRABD3, KRT72, LAMA1, LAYN, LCAT, LDLRAD4, LHCGR, LHFPL3, LIFR, LKAAEAR1, LMX1B, LPAR3, LRRC38, LRRC3B, LUZP2, MAGI2, MAL, MARCHF11, MDGA2, MEST, MGAT3, MGAT5B, MKX, MMD2, MMP2, MOXD1, MPPED2, MSC, MSN, MTNR1B, MYO15B, MYO3A, NALCN, NALF2, NCAM2, NEXMIF, NID2, NKX2-4, NOVA2, NPR3, NR0B1, NRCAM, NRG1, NRG3, NTM, NTNG1, NTSR1, NWD2, NXPH2, ODAD2, OGFRL1, OSMR, P2RX2, P3H2, PABPC5, PALM, PARVB, PCDH10, PCDH19, PCDHA12, PCDHAC1, PCDHAC2, PCDHGA5, PDE10A, PDE1C, PDE4D, PDE8B, PDGFC, PDGFD, PDZRN3, PDZRN4, PEG3, PEX5L, PFN3, PHF21B, PHLDB2, PHOX2A, PIK3R5, PKIA, PLCXD3, PLPPR5, PLXNA4, PNMA8A, PNPLA5, POPDC1, PPP1R16B, PPP2R2B, PREX2, PRIMA1, PRKACB, PTCHD1, PTCHD4, PTF1A, PTGDR, PTGER2, PTGER3, PTH2R, PTPN13, PTPRO, PTPRT, PYGL, QKI, RAB11FIP4, RAB32, RAC3, RAD52, RAMP3, RASGRF1, RASGRP2, RBPJL, REC8, RELN, RGMA, RGS17, RGS22, RGS6, RIC3, RNF212, RNF32, RORA, RPL39L, RSPH9, RSPO3, RYBP, RYR2, RYR3, SALL1, SARM1, SCNN1B, SCUBE1, SEMA5B, SEPTIN9, SH3GL2, SH3GL3, SH3TC1, SHC3, SHISA2, SHISA6, SHISA9, SHROOM2, SIK1, SLAIN1, SLC13A3, SLC15A3, SLC18A3, SLC22A16, SLC27A6, SLC2A10, SLC32A1, SLC35F1, SLC35F3, SLC43A3, SLC46A2, SLC5A8, SLC6A15, SLC6A17, SLC6A2, SLC6A3, SLIT2, SLIT3, SMIM43, SMOC1, SNCA, SNTG2, SNX32, SORCS1, SORCS2, SOX1, SOX17, SOX21, SOX7, SPAG16, SPART, SPATS1, SRRM4, SSTR2, SSTR4, ST6GAL1, ST6GAL2, ST8SIA1, STOX2, SUSD5, SYCE1, SYNDIG1, SYNPR, SYT10, SYT14, SYT15, SYT9, TACC2, TAFA4, TAMALIN, TAS1R1, TBX18, TBX2, TBX4, TCEAL2, TCERG1L, TCF15, TDRP, TEKT4, TENM4, TEX26, TFAP2A, THBD, TIAM1, TM6SF1, TMEFF2, TMEM108, TMEM163, TMEM179, TMEM215, TMEM240, TNFRSF8, TOX2, TREX2, TRIM67, TRIM71, TRPC4, TRPC6, TSPYL5, TWIST1, UHRF2, UNCX, VAT1L, VAX2, VGLL2, VGLL3, VIPR2, VSTM2L, VSX1, VWA5B1, WDR86, WTIP, YPEL1, ZFP28, ZFP30, ZFP82, ZFPM2, ZIC3, ZNF132, ZNF154, ZNF256, ZNF334, ZNF365, ZNF454, ZNF471, ZNF570, ZNF671, ZNF677, ZNF71, ZNF804A, ZNF804B, ZPBP2, ZSCAN12, ZSCAN18, ZSCAN23, ZSWIM2
